Paper: PMC7933665
Source: Rummagene, which extracts columns of genes from supplementary tables. Genes are given as human symbols even where the study used another organism, and not in the table's order.

Column: DataSheet_4.xlsx-Table_S1-Unnamed_2
Caption: available Formalin Fixed Paraffin Embedded (FFPE) specimens. Detailed information of patients is described in **Supplementary Tables S7, S8**  Click here for additional data file
Genes (281): ABCB4, ACTA2, ADAMTS1, ADAMTS2, ADAP2, ADGRE2, ADORA2A, AIF1, ALPK2, ANGPTL2, ANTXR1, APCDD1L, AQP9, ARAP1, ASAH1, ATP6V1B2, BACE1, BACH2, BANK1, BCL11B, BTLA, C1R, C1S, C5AR1, CAMK4, CARD11, CCDC80, CCN4, CCR1, CD14, CD19, CD2, CD22, CD247, CD248, CD27, CD274, CD276, CD28, CD300C, CD300LF, CD3D, CD3G, CD40, CD5, CD6, CD7, CD70, CD79A, CD79B, CD80, CD86, CD8A, CD96, CDH11, CEMIP, CKAP2, CLEC12A, CLEC2D, CLEC4A, CLEC4D, CLEC4E, CLEC5A, CLEC7A, CLMP, CNN1, CNTN3, COL12A1, COL16A1, COL1A1, COL1A2, COL3A1, COL6A1, COL6A2, COPZ2, CPNE5, CR2, CREB3L1, CSF3R, CTLA4, CXCL12, CXCL16, DCN, DDR2, DSEL, DTX1, EBF1, EFEMP2, ELN, EOMES, EVC, FAP, FBLN1, FBLN5, FBN1, FCAR, FCGR1A, FCGR2A, FCRL1, FCRL2, FCRL3, FCRL5, FCRLA, FGF2, FGF7, FGFBP2, FGL2, FIBIN, FLT3LG, FPR1, FPR2, FPR3, FZD7, GLT8D2, GLUL, GNLY, GPR84, GREM1, GREM2, HAVCR2, HCAR3, HCK, HK3, HSPA6, HSPB6, HSPB7, ICOS, ICOSLG, IDO1, IGFBP3, IGFBP5, IGLL5, IGSF6, IL1RN, IL2RB, IRAK3, ITGA11, ITGAX, ITGBL1, KIR3DL1, KLHL14, KLRC1, KLRC3, KLRC4, KLRC4-KLRK1, KLRD1, KRTAP1-5, KYNU, LAG3, LCK, LGALS1, LILRA1, LILRA2, LILRA3, LILRB2, LILRB3, LOX, LOXL1, LPAR1, LRRN4CL, LST1, LTA, LUM, MAL, MASP1, MCEMP1, MFAP4, MFGE8, MPP1, MRC2, MRGPRF, MS4A1, MTSS2, MXD1, MXRA7, MXRA8, MYL9, MYLK, NCF2, NCOR2, NFAM1, NFIX, NLRC4, NLRP12, NPL, OLFML3, OSCAR, P2RY13, PAMR1, PAPPA, PARP15, PARVA, PAX5, PCDH18, PCED1B, PCOLCE, PDCD1, PDCD1LG2, PDGFRA, PDGFRB, PILRA, PLA2G7, PLAC9, PLEKHO2, PLXNA3, PODN, PPP1R3C, PRAM1, PRKCQ, PRKG1, PRR16, PRRX2, PSG11, PSG3, PSG5, PSG6, PSG9, PTAFR, PTPRCAP, PVRIG, RAB3B, RALGPS2, RASSF4, RGMB, S100A9, SAT1, SCARF2, SEPTIN1, SERPINA1, SGCD, SH2D1A, SH2D4A, SIGLEC5, SIGLEC9, SIRPB1, SIRPB2, SIRPG, SLC11A1, SLC31A2, SLC43A2, SNX22, SPI1, SRGAP1, STAP1, STC2, SVEP1, SYDE1, SYNC, SYNPO2, TAGLN, TBXAS1, TFEC, TGFB1, TGFB3, THBS2, THEMIS, THY1, TIGIT, TIMP3, TLR2, TLR8, TMEM119, TNFAIP2, TNFRSF11B, TNFRSF14, TNFRSF18, TNFRSF25, TNFRSF4, TNFRSF9, TNFSF9, TRAT1, TREM1, TYMP, VASN, VGLL3, VPREB3, VSIR, VTCN1, ZAP70, ZCCHC24, ZNF831

Column: DataSheet_4.xlsx-Table_S4-Supplementary_Table_4_Mutation_characteristics_in_distinct_HCC_classification
Caption: available Formalin Fixed Paraffin Embedded (FFPE) specimens. Detailed information of patients is described in **Supplementary Tables S7, S8**  Click here for additional data file
Genes (15): ALB, APC, APOB, ARID1A, ARID1B, ARID2, ATM, AXIN1, CDKN2A, CTNNB1, KMT2A, KMT2B, KMT2C, RB1, TP53
